Paper: PMC13696524
Source: Rummagene, which extracts columns of genes from supplementary tables. Genes are given as human symbols even where the study used another organism, and not in the table's order.

Column: ADVS-9999-e78445-s001.pdf-1-Sample
Genes (19): RPS15, RPS13, RPS28, RPS16, RPS24, RPS20, RPS23, RPS26, RPS5, RPS27, RPS25, HTR1E, FAU, PSMD1, RPS21, RPS18, RPS17, RPS19, RPS29
